Paper: PMC4277326
Gene lists read by software from the paper's tables and supplementary files (Rummagene). Names were converted to human gene symbols, whatever the organism studied; row order is not kept.

Column: ijc0136-E230.nxml--Unnamed_0
Caption: Interestingly, **1**  Candidate targets of miR-944 found in both PAR-CLIP sequencing and TargetScan 6.2Gene symbolHECW2KLHDC10SEC22BRPP30BVESSHEFGD4S100PBPDDHD1ACTR2ACSL3LRBAPLEKHA2PRPS2MCHR2ABCC2RAB11AMACF1MAP4K5
Genes (19): ABCC2 ACSL3 ACTR2 DDHD1 FGD4 HECW2 KLHDC10 LRBA MACF1 MAP4K5 MCHR2 PLEKHA2 POPDC1 PRPS2 RAB11A RPP30 S100PBP SEC22B SHE

Column: ijc0136-E230-sd6.pdf-0-Gene_Symbol
Caption: target mRNAs and the remaining six transcripts were aligned to noncoding RNAs (Supporting Information **Table S1**)  Supplementary Information
Genes (51): A2M ABCC2 ACSL3 ACTR2 ALKBH1 BNC1 C18orf54 CNTN6 CRYAB CYB5R4 DDHD1 EFR3A FGD4 FLNB GALK2 HECW2 KLHDC10 KRTAP24-1 LRBA MACF1 MAP4K5 MAPK13 MCHR2 MEF2A MUC17 NFIA NXF2 OR2A4 OR2L3 ORC3 PCDHGA4 PGGT1B PLEKHA2 POPDC1 PPP4R4 PRNP PRPS2 RAB11A RAP1GDS1 RPP30 RPS2 RRBP1 S100PBP SEC22B SHE SLC35F4 SPACA5 TAT TBC1D7 TCF25 TTC19

Column: ijc0136-E230.pdf-5-Unnamed_0
Genes (17): ABCC2 ACSL3 ACTR2 DDHD1 FGD4 KLHDC10 LRBA MACF1 MAP4K5 MCHR2 PLEKHA2 POPDC1 PRPS2 RAB11A RPP30 SEC22B SHE
